Paper: PMC3199915
Source: Rummagene, which extracts columns of genes from supplementary tables. Genes are given as human symbols even where the study used another organism, and not in the table's order.

Column: RRP2011-679806.nxml--Gene_name
Caption: were shown to be on average <1.5 fold higher relative to the control samples (**Table 3**)  Genes responsive at medium and high doses following X-rays. Statistically significant differentially expressed genes with corresponding P values and fold changes (FC) which were found to respond at 1.0 Gy and 1.5 Gy of X-radiation and were harvested 4 days after exposure listed by descending FC. Statistical cut-off at P ≤ .05, with n = 3 biological replicatesBIRC8FASFASLGTNFTNFRSF11BCD70
Genes (5): CD70, FAS, FASLG, TNF, TNFRSF11B
